Gene lists read by software from the paper's tables and supplementary files (Rummagene). Names were converted to human gene symbols, whatever the organism studied; row order is not kept.

Genes (18): ARHGEF12, BCL2L11, BLNK, CARD10, CCRL2, CD6, CSF1R, HLA-G, IL15RA, LRP6, LYN, MASP2, NECTIN2, NOD2, PTPRG, TACR1, TLR10, TRAF3IP2
Column: v1.xml-Table_3-Gene

Paper: PMC8058627
